Paper: PMC11001533
Source: Rummagene, which extracts columns of genes from supplementary tables. Genes are given as human symbols even where the study used another organism, and not in the table's order.

Column: v319.xml-Table_1-Gene
Genes (10): ARMC10 CPT1A GSTK1 MFN1 MRPL16 PC SLC25A39 STAR TOMM34 UCP3

Column: v319.xml-Table_2-Gene
Genes (8): BOLA1 CPT1A EPHX2 GSTK1 MFN1 PC STAR TOMM34

Column: v319.xml-Table_4-Target_gene
Genes (23): ACCS AIFM2 ALDH2 ARMC10 EFHD1 FKBP8 GADD45GIP1 GRHPR HK2 LIPT2 PDP2 PHB1 PYCR1 RAB35 RPUSD3 SFXN2 SHMT2 SLC25A39 STAR TIMM17A TOMM34 TOMM40 TYSND1
